Source: Rummagene, which extracts columns of genes from supplementary tables. Genes are given as human symbols even where the study used another organism, and not in the table's order.

Genes (893): DCUN1D3, HECW2, MDFI, CREBL2, MIS18BP1, PLAC8L1, PYGB, KCTD12, RNF138, RFXAP, FAM204A, RNF152, CIPC, CEP170, LACTBL1, IKZF2, ETV1, TNNI3K, RFTN1, NAA30, NR0B1, NPAS3, NYX, TSPAN3, UCHL3, C8orf34, REL, RPL21, PTPRM, COA6, TCF7L1, YKT6, TPO, PIK3C2G, PHLDB2, GLRB, M6PR, NRP2, AHCTF1, MCM4, TRAPPC8, SCCPDH, GZF1, FJX1, TBX5, VIRMA, MID1IP1, PCNX4, IGF2, GRAP2, KIF16B, CELF1, NPBWR1, STK17B, RNF217, NEGR1, PTPRB, GABRE, LNX2, PRKAA2, HOXA2, STUB1, CHMP7, WHAMM, PMP2, NHLRC4, LARGE1, CACHD1, NEK7, GOLGA5, AVPR2, INHBA, JUN, RCC2, SYT9, ASB9, EEIG1, EVX2, INSYN2A, NPSR1, HELQ, SERPINH1, SCG2, TTC9, LANCL2, ACTR10, SDHB, ALG5, SYT16, OXR1, ZNF384, GFRA1, DNTT, AKAP12, PSMD6, GABRA3, ARMC9, CRNKL1, FZD4, MAP6, MYCBP2, KCNK12, PTPMT1, SEMA3C, FAN1, MZT1, USP12, TPK1, GJA1, FBXL16, NRIP1, STXBP5L, NAALADL2, PLAG1, RAB22A, SACK1F, PDGFC, BAZ2B, WDHD1, RAB5A, PRRG1, OLFM3, PGAP1, NR2F2, FLRT3, PLEKHA5, DLL4, AVEN, QTMAN, GRID2, HNRNPD, SIPA1L1, NPS, ADAMTS2, RAG2, PELI2, RALB, HIVEP2, PPM1B, BORA, SPRED1, EGR3, IGF1R, BOP1, MAPK8, PKD2L1, MROH1, ANAPC1, RTN1, KLF7, SLC35F3, SLC5A12, FAM185A, AP1S3, GLP1R, GPR135, TSPAN18, RUNX2, MAF1, RAG1, ERBB4, FUCA2, SPAG6, SUCLG2, DAAM1, CASP8, MTRR, SCGN, LNPK, PEX13, TM4SF18, CXCL8, PSMA2, ELMOD3, FAM168B, DOCK10, FIBIN, CACFD1, RETSAT, CAMK2B, IGFALS, VGLL2, PLCZ1, PLN, BTG1, TRUB1, HTR2B, LRP4, BTBD3, GLI3, ARHGEF17, ZDHHC14, EFCAB11, HEY2, SYT1, LRIG1, CD93, OSBPL3, RS1, LDLRAD3, FXR1, NYAP2, TRPM1, CDX4, PTGR3, MYL1, CHIC1, ZC3H12D, MEX3B, KCNK5, PHACTR2, TMEM135, OBI1, CRIPT, GPCPD1, IFT43, CREBBP, GLRA2, SCD, SLC24A3, PALMD, OGDH, SULF1, HSPE1, DLL1, CFAP90, ARMC3, DAB1, PRKAR2A, MARCKS, BMP2, DIS3, ACTN1, DLGAP5, MRPL1, DPYD, RBM43, COMMD9, EPHB2, APCDD1L, GFPT2, GAS2, MLNR, SKI, RBMS2, SYNJ2, RELN, TM2D1, CAPZA3, PREX2, RABL6, DNASE1L2, FYN, SEC61G, CEP85L, TPBG, ALLC, FAM163B, ATG14, TTC14, PRIMA1, TM4SF1, CLSTN1, GPR139, C16orf89, SRSF5, ZMIZ1, SMYD3, ITGA9, TRDMT1, PIM3, NEBL, VIT, TBPL2, SLC15A1, BUB1, LEF1, ROR1, ZNF521, TMEM18, ESRP1, GATD3, FAM120B, RFX6, RNF122, SORCS1, KCNH8, KCNF1, DHRS3, COBL, BLNK, ANKRD39, DBH, TAF6L, THOC7, NTMT2, BET1, UTS2B, JKAMP, PPM1A, CUBN, TBC1D5, KCNK2, RASGEF1C, KLF12, GTF3C3, TTI2, GDPD4, C14orf39, ENPEP, FASTKD3, ITPK1, PLCB1, DOCK9, GRIP1, RBM46, SYT10, TFB2M, FERMT2, SMAD9, MRPS6, DNAJC1, TMEM150C, FOXN3, FOXO1, NTRK3, PTGFR, XPR1, CTBP2, MAP4K3, PGPEP1L, REV3L, KCNJ8, PDC, NIBAN1, PRKAR2B, PHF14, CIMIP1, KIAA1549L, PIANP, KCTD1, PCK1, CITED2, ZFPM2, KITLG, ABLIM1, ABTB3, GTF2A1L, MATCAP2, CALM2, DPM2, POU4F1, NR2C1, PLBD1, ID2, SNX10, INHBB, CAPG, ARHGEF10L, GFI1, TSPAN33, HS6ST1, DIO2, DFFA, BCHE, KRT6A, NFIA, ESYT3, JPT2, SATB2, ATP2A2, LHCGR, C7orf25, PAPPA, PTBP2, KLHL35, CST7, ABRAXAS1, HPSE, LAMA4, PCCB, RBM34, AHSG, KLHL14, SNCA, DCLK3, SALL4, PARD3B, IL16, FAM110C, MOB4, HEY1, RERG, EYA1, TAFA1, KIFAP3, PLPPR5, CHRNA7, RNPS1, ZNF703, CPO, RFC4, JAG2, EDRF1, PARD6G, JARID2, FBXL7, MED14, MDFIC2, FNDC1, HNRNPA2B1, ARRDC4, PAFAH1B1, HIF1A, LMO7, DUSP16, HOMER2, ZEB2, LPP, HSPD1, HTD2, CP, CDH2, MMP13, KIF26A, BMI1, GMFB, DPP10, EPHX1, PDE7B, FGFR2, RFTN2, CDK19, PEX5L, ACP3, BABAM2, SATB1, TBL1X, ENOPH1, PDP1, PCP4, CCNF, CXCL12, FAM181A, SUPT20H, DCN, DNAJC19, MCEE, SLX4, CDC42EP3, ETAA1, ENAH, PADI2, FGGY, KAT2B, NUAK1, FABP4, SUSD6, CHRNB4, WNT7B, CREB1, SDR16C5, MRPS18C, GNLY, SMOC2, TPM1, NELL1, TRIM24, FAM124B, AKIRIN2, NUS1, ADAM12, HOXA4, HNRNPDL, PAPLN, HES1, THUMPD2, ADARB2, GART, GPR68, BRINP3, PRRG4, CNNM4, THRB, LMX1B, ARHGAP42, VAPB, PLPPR4, DDX3X, MRPS28, ELAC2, MTMR10, GDF10, LHFPL3, GNPNAT1, PDE8A, GRIN2B, VRK1, SHARPIN, PTK7, RUNX1T1, SPTBN1, EGFR, PIGQ, STAC, KIZ, SGCG, ORC5, MPPED2, TRAP1, MSH6, SOX2, TBX3, FNDC3A, SRP9, KIF26B, SLC39A10, CYSLTR2, CUL3, SERTM1, STRADB, GAREM1, CCR8, HSF1, DPF3, DTNA, ASB3, PIGA, MSL2, VOPP1, PADI1, PPFIA2, C3orf70, MTIF3, WASL, INS-IGF2, SOX4, TUBB1, COQ10B, XPO7, APOB, ZFP36L1, CTSZ, FN1, AOAH, ELOVL6, EXOSC8, NOL4, SLC3A1, NELFCD, CCDC50, ING4, GIMD1, TNC, RNF2, TANC1, PLAC8, BACH2, DOK5, CD8B, PP2D1, C8B, PAK1, TAFA4, CRAMP1, EDN1, FPGT, FANCL, RBKS, KCNS2, TRPT1, CEBPD, SPIDR, PGAP6, PIGF, VEGFD, TRABD2B, AKR1D1, RTN4, SLC2A6, TENM1, CLN5, MANEA, MAPK8IP3, RHBDF1, MPG, CXXC4, TSHZ1, LGALS3, GALNT14, RGL1, FSHR, PRRX1, MLLT10, AFF2, IFT140, HDDC2, CGRRF1, MED20, UBL3, TYRO3, FIGN, PTPRZ1, HOXA1, SKAP2, MEP1B, BYSL, QSER1, SERPINE2, STX5, COQ2, TDP1, ADGRG2, L3HYPDH, BMP4, MYC, SLCO3A1, SHISA2, PLCL1, RHOT2, CHRNA10, MYSM1, MYMK, FGL2, UBE2E2, DCBLD1, HS3ST1, NOX3, RIN3, MRPL53, TPR, FOXA2, PAN3, PUS10, MRPS16, KLF5, IRF2BPL, NEDD9, CDADC1, ACSS3, TPD52, PLPP3, PPEF1, ALKBH8, MRPL32, BBOX1, CNGA2, GALNT9, RPP14, RHOB, VEGFA, GPM6B, PWP1, NKAIN3, EPHA4, DGLUCY, SAMD5, CLDN2, TNFSF15, GPR141, CNST, HECW1, TFPI2, SDC2, EDEM3, KCNE4, GDPD5, FHIT, LDLRAD4, RXRA, MAPRE2, MYOCD, BCOR, EMX2, ASB11, ADAMTS9, ANKRD44, RBP3, ACE2, CBX3, GPRC6A, FUT9, POPDC1, CHAC1, SPON1, ZFP64, NDUFS3, ADGRL4, FABP5, SAMD4A, AMBP, EIF4A2, TOMM20, FGFRL1, SIX6, OPRK1, PIK3CG, CNTNAP2, DACT1, CAPN14, PPL, ELMO1, ABHD17C, NDUFV3, ARHGAP28, ANKRD50, TMCC3, PTHLH, XKR4, GREM2, RHOQ, SIK1, PIP4K2A, RYR3, TBL1XR1, MAP2, UBXN2B, KANSL3, DUS4L, TBX20, SOCS4, CXCL13, SLC25A38, SPSB1, PXK, SF3B1, RPS6KA5, SLC35F4, SLC24A4, SLN, FARP1, MLH1, SENP5, NT5C1A, UQCRC2, SOX6, ASXL3, SLC30A1, ABCC9, BMX, COXFA4, PTGR2, RB1CC1, STRN, NUDCD3, TM4SF4, NCKAP1, GPR34, RAP2A, WDR24, FAT2, FBXO34, ESPL1, ATP6V1H, METRNL, RPL8, SYNDIG1, ATE1, COL5A1, SLITRK4, RAI2, WDSUB1, SFRP4, MMRN1, CHST15, CDK2, NELL2, ATF7IP, TRIB1, TACR1, BEND5, MGRN1, RAMAC, HIC2, NRARP, MOS, NUDT14, CSTPP1, PMEL, SANBR, PLA2G4A, C1orf21, ELMOD1, MAN2B2, GORAB, DDHD1, RGMA, MCF2L2, RPS3, P2RX2, RAPGEF5, AEBP1, HDAC4, RGS20, ARL4A, NMI, MAMLD1, HSPA12A, NUMB, TRIQK, AMDHD2, SHROOM3, CYP7A1, BCL6, ASCC3, EXTL3, THEMIS, ABRA, PAG1, IGSF21, SBF2, AGTR2, CCDC91, ADAMTSL2, EPHA7, KALRN, TMC2, ADAMTS17, FLT3, TGFB3, TAB2, CDKN3, PDE9A, BTBD1, FRZB, IGFBP5, LARS2, ZNF804A, TARBP1, NUP98, STXBP6, TSHZ2, RARS2, LMAN2L, PIBF1, HOOK1, TM6SF1, UNC80, CAPN1, PGAP2, NDUFA12, SLC35G2, CNOT6L, SRGAP1, ID4, FOXP3, RASL11A, COPS7A, TENT5A, HMGA2, ARHGEF4, PMEPA1, DHRS7, PAPOLG, FYB2, ABCA4, SLC4A4, OTX2, DGAT2, METRN, MRPL33, SLC2A12, EDNRB, ABRAXAS2, PCGF5, STAT2, KANSL1L, PPP3CC, ARHGAP29, THSD7B, COMMD3, GPAT3, ROS1, CDK6, LYSMD4, CHRM5, FBRSL1, TMPRSS7, ALK, CLSTN2, LTC4S, NTNG1, TRIB2, BCL11B, TDRD15, PAX9, ADCY5, KIFBP, SCX, CBLN4, CHAC2, VIM, TRANK1
Column: 41467_2021_27800_MOESM8_ESM.xlsx-Supplementary_Data_5-Unnamed_5
Caption: results demonstrated that candidate loci can be analyzed in future studies of folliculogenesis. Typically, CCNA1**5**  Supplementary Data 5

Paper: PMC8748434 (part 2 of 2)
